Gene lists read by software from the paper's tables and supplementary files (Rummagene). Names were converted to human gene symbols, whatever the organism studied; row order is not kept.

Genes (27): ZNF205 IKZF1 KDM5B ZBTB38 ZNF202 PLB1 NLRC5 BCAS4 KLF5 EVI5 ZBTB35 CDCA7 ATP8B4 SENP7 ZNF69 ZNF624 ENO1 ZNF544 RNF220 BCL6 LRRC41 EEF2 INSIG1 ZNF362 NFKB1 PWP1 NFKBIE
Column: 13059_2020_2114_MOESM13_ESM.csv--Ensembl_ID; 13059_2020_2114_MOESM13_ESM.csv--HGNC_ID
Caption: probes included in EWASdb [32] (results for all genes are included in Additional file **13**)  Additional file 13: Table S13. Significant overlap between target CpGs and trait-associated CpGs (EWASdb, Liu et al.)

Genes (58): ZNF331 ZNF708 TP53 ZNF239 ZFP1 IRF4 IKZF1 ZFP82 ZNF436 ZNF626 ZNF266 ZNF202 ZNF320 ZNF75A BCL6 GFI1B ZFP28 ZNF669 ZNF600 ZNF10 ZNF248 TBP ZNF35 BACH2 ZNF205 ZNF407 ZNF362 ZNF558 KDM5B HHEX ZNF175 ZXDC ZNF473 ZNF586 PAX8 ZNF197 MAFF KLF5 ZBTB6 PBX4 NFATC1 ZNF701 ELF2 NFKB1 HIVEP3 SP140 ZNF624 TAL1 ZNF189 FOXK2 BMAL1 ZNF419 ZNF582 GLI4 ZNF544 ZNF548 ZNF467 DEAF1
Column: 13059_2020_2114_MOESM12_ESM.csv--Ensembl_ID
Caption: co-localization with their respective TF binding sites (FDR < 0.05; Fig. 3b, Additional file **12**)  Additional file 12: Table S12. Transcription factor binding site enrichments, includes the overlap between target CpGs and ChIP-seq peaks for each experiment, the overlap between the background regions and the ChIP-seq peaks, and the enrichment statistics (Fisher’s exact test)

Genes (59): ZNF548 ZNF701 ZNF248 HHEX ZNF205 ZNF419 ZFP82 BCL6 ZNF320 ZNF239 BMAL1 PBX4 ZNF558 HOMEZ ZNF467 KLF5 NFKB1 TAL1 ZNF708 BACH2 TP53 ZNF669 DEAF1 ZNF586 IKZF1 HIVEP3 ZNF75A PAX8 ZXDC ZNF10 ELF2 ZNF331 ZNF189 ZNF626 ZNF436 ZNF624 ZNF362 NFATC1 KDM5B GLI4 ZNF407 IRF4 ZNF473 ZFP28 ZNF35 ZNF202 ZNF266 ZNF600 ZNF197 ZNF544 GFI1B SP140 FOXK2 TBP MAFF ZFP1 ZNF582 ZBTB6 ZNF175
Column: 13059_2020_2114_MOESM12_ESM.csv--HGNC_ID; 13059_2020_2114_MOESM12_ESM.csv--tfTitles

Genes (778): LRIG2 WDR5 NOC3L SDC2 RAD52 CHCHD4 PARP1 GEN1 ESYT2 PLK2 ZNF473 ZNF266 BRD3 DGCR6L GADD45B TMEM18 TRIB2 ZNF181 ZNF566 RPSA IDH3B GTF2A2 ARSB ISOC2 SECTM1 SLC71A2 HNRNPF RASGEF1B NOB1 BMAL1 CHMP1A MYO1F ZNF669 GPR146 HELB METTL2B PICALM ACTR3B CTDP1 NCOA7 CPM ZNF425 STK4 RPS19 SUGT1 ATP8B4 ALDH3B1 AMDHD2 ZNF362 EIF2AK4 RPH3AL GATD1 MEGF9 ZNF613 NUP153 CCN3 CNN2 SGMS1 PPP2R1A INPP5A ETFDH PLPP7 NANS TPRG1L ADM2 IFT54 TNFRSF10A ACY3 FAAH SUSD3 MASTL AQP10 CCDC32 NRBF2 GAA KCNQ5 TRMT2A PIGG NAPB CLN8 PSMF1 AACS CDC42BPB MIER2 LAMB2 ZNF582 ZNF75A FBXO41 OSBPL11 MBD6 ALOX15 TAL1 SH3BGRL3 ZNF624 TMPRSS9 LRRC41 ZBTB6 EFCAB7 CD8A ZFP82 RABL2B ZNF586 GLI4 CCDC102A PSPC1 KCNJ15 ZNF512B CYRIA LRMDA ABHD6 GCNT1 MRPS30 CCDC30 ARL16 GCNT2 KLHDC4 WDR1 ATAD3B MRI1 NADK2 DHFR2 MSH6 TNNT1 CROCC2 CWC15 PLCH2 FLVCR2 PCGF3 SMIM11 FCGR2A KYNU APIP ICA1L EXOC2 NT5C3A GYG1 PLCB2 ZNF197 ZNF708 KIAA1671 TRMT11 ARL14EP VDAC2 MFGE8 THBS3 POLR1G SLC35B3 BLTP3B FZD3 TDRD9 MTIF3 ZNF407 GNAS SCFD1 DNMT3A RASA4B PTGS1 TYW1 ZNF519 OMA1 SPATC1L VPS11 QTGAL TFRC HHEX ZNF467 AXIN2 ZNF189 RABL2A F12 MAL LILRB2 SLC25A24 SPATA7 CCDC15 SGCB ICOSLG FOXK2 M6PR ZMAT3 SYK ZNF276 MKKS CISD2 MBP BID EEF2 BCL6 C8orf33 CDKN1B MAP3K10 TICAM1 RRP1B RFLNB GNGT2 TMPRSS6 TMEM185B GSK3B ZNF283 ZNF773 PDCD6 DNAJC13 PDPR KLRB1 TARS3 CTNS ZNF783 MOK SLC51A SPN DEFA4 TONSL DYNC2I1 ATG4B IDO1 WSB1 PCNT ANAPC1 GDE1 PHOSPHO1 SCCPDH NBPF3 ZNF611 ECI2 C6orf89 HSPA6 ZNF180 NAA60 ZNF555 TOR3A CEP170B EMB CALHM6 TMEM167A ZG16B GAS6 OGFR ZNF626 ATP8B2 RECQL ANKLE2 SYNGR1 DTWD2 SMIM12 ZNF419 AFF3 MXRA8 SPART BRAT1 MRPS34 GTPBP4 ABHD12 SNX4 ZNF331 MTG1 GNAT2 ADGRE2 KLF2 HEMK2 FMNL3 HS2ST1 ADCK2 CFH B4GAT1 DLL1 ZNF431 SLC15A4 CDH4 VPS36 MRPL36 LMTK1 LSM14A TP53 CHCHD2 DRAM2 IL6R ACCS ATP11A FNDC10 ERICH1 PLAAT3 BACH2 PLA2G4B MAP3K7CL GFM1 CEP85 ABCC5 NAPRT ZNF717 ARHGEF11 INSIG2 KLKB1 CHP1 PGM2 RNF187 ZNF540 PDIA6 UBAP1 WAPL CDHR1 MUC20 CEP192 SPATA2L NCLN ZNF550 REEP5 NEMP2 ZNF544 RPIA SPRED2 ZUP1 ZNF565 PIAS2 RRM2B FN3KRP ZNF432 MMP17 ANXA11 KCNAB2 SIGIRR TTC34 UBE2F ZNF44 MAPK13 EPS8L1 TNNI2 ZNF546 ZNF721 RNF32 MPP2 ESS2 CLBA1 SIRPB1 SPEF2 INPP5E RIMKLB HIVEP3 ZNF558 ZNF205 ABI1 KBTBD2 IKZF1 CA13 DCBLD1 SLC12A7 ZNF10 MAP3K8 TBC1D2B LPCAT2 ZXDC METTL14 SLC26A1 CELSR1 MED16 POLR2E ZNF557 TMEM63C CBFA2T3 ZNF548 ZNF480 PASK ESPN AGRN ATL1 NLRP1 PDHX NAPG PLA2G4A NCAPD3 PEX11A PTPRN2 TBP KBTBD11 ZKSCAN3 BFSP1 LDLRAP1 ZNF100 LRRFIP2 DMAC1 ZFP1 CAPN5 ZNF175 NAGS ZNF320 ELMO2 MZT2A LONRF1 ZNF443 IGSF8 RSF1 RNF138 CD37 PPP1R26 ZSCAN32 SEC16A ETFBKMT CMPK1 DAPK2 EVI5 DHCR24 METTL16 RBM45 CYB5A DDX11 ZNF107 NFATC1 PEPD INSIG1 ZNF202 VGLL4 NSA2 RGS12 DDX6 GNA12 USP36 COPS7B CDCA7L ANKRD10 HMGCR MAP10 RFWD3 SLC41A3 TAPT1 ZNF600 IKZF4 RUBCNL TTC39B SLX9 ZNF607 SENP7 PWWP2B FLYWCH1 DTX2 FRG1 PLA2G4C PRKCZ PLEKHA7 TSNARE1 DUSP8 MYL5 CACNA1A MARS2 SLC12A2 CHLSN ACOT7 HOXC4 CCDC180 PWP1 GTF2F2 DBNDD1 POLRMT NEK3 RERE CARD9 TFAP4 LILRA4 IRF4 AFAP1 POMGNT2 TMCO4 MCEE GRB10 TMEM175 AP3D1 NLRP3 UBE2R2 CUL2 ARHGEF39 SHOC1 ZNF681 PHKG1 TIMM22 INTS4 AHCY TMEM128 DUSP28 NAP1L1 TTC21B VSIG2 ASRGL1 ARK2N CD55 FAM120B DRC4 SOX8 SQLE RPTOR KLF11 ZNF273 KPNB1 PAX8 EMC2 DHRS4L2 IQSEC3 DNAJC5 BCR WDR83OS FAM174B CRISPLD2 EIPR1 ENO1 PLA2G6 TTC39A RPS6KA2 KIF11 NREP PPP2R1B STK11 MAFF USP45 TMEM51 SELENOW CLEC1A PACS1 WASHC3 ZNF347 PPP2R2D IDUA FURIN STK32C PLTP MICALL2 FERMT3 OXSM STX18 RIPK1 NUDT9 CRKL ZNF765 ATL3 ADSS1 CCDC13 CDKL1 TDG ZNF35 HSBP1 RPP38 KLRD1 DIP2C ZNF324B MYOM2 CCZ1B NAA40 FES SLC9A9 COMMD10 CDCA7 ARHGEF7 CHMP3 GOLGA1 ATP7B BACC1 SP140 TPI1 RPS2 CST3 SLC27A4 MEFV HPS3 ZNF248 ZNF746 RMDN1 PHACTR4 SMAD1 ASNS GPT2 PRKAB2 PDE6G FBXO30 ABRAXAS1 ZNF718 GID8 MRPL40 ZBTB38 FHIP1B RPS10 LRRFIP1 WDR35 ZBTB32 KLF5 SLC26A11 MRPL42 ZNF619 RNF166 HNMT POLM ANKRD11 PSMA4 WNK1 ELAC2 SACK1H PACSIN2 PIP5K1A SUMF1 TIGD6 NEDD4 CAPN15 GLRX GTF3C4 ELF2 COA1 B4GALT1 MARCHF6 SND1 ZNF506 PBLD EIF4A3 SFRP2 DENND3 GID4 CYP4V2 MSANTD2 PARP4 HSD17B11 SEC14L1 OSBPL5 SAMD3 DCUN1D2 GOLT1B MCM3AP XKR6 MRM2 ZNF793 ZNF879 PLEKHM1 KCNMB4 PXK NCF4 RNASE6 MARCHF8 TADA2B ZNF701 OCIAD1 TIPRL CHORDC1 GART RGS3 VPS13C TLR4 STYXL1 NFKBIE RPS12 ZNF875 GSTM2 CTU2 RAB3IL1 ATP5MF OPRL1 NCAPG2 KCNE1 CTSL CD8B LSP1 MCC KBTBD3 VAPB CSNK1G2 PCBP3 ACVRL1 ZNF69 RAB37 LLGL2 NFKB1 LARP4B NLRC5 PPIP5K2 EEFSEC ZFP90 KLHL20 TMEM254 TEFM ABR ATP9B AP2B1 ZNF77 RITA1 CCNF MC1R ZNF491 KDM5B PSMD5 RBAK GPAT4 NLRC4 GLB1 CCT8 SH3YL1 DNAJB13 BRD1 DEAF1 BAIAP2 COL5A3 ZFP28 TUBB2A GCFC2 SERPINF2 DIPK1B HDAC4 ADAP1 ZNF337 UBA6 MLXIP PDE6D ACTR5 YARS1 PET100 TSPOAP1 SLC35B4 TOMM7 TRIM16 CACYBP KATNIP PKD1 ZNG1A FBRSL1 HDAC10 FMO5 CA2 BMP6 ZNF268 PLB1 METAP1 MTREX ZBTB37 SFSWAP PRMT7 UNC93B1 CXCL8 CAND2 PRKRA PBX4 DNASE1L2 CYB5D2 RNF220 ZNF436 TSPAN33 MTRF1 ZNF239 ZNF43 HCN2 ZBTB35 SERINC1 ATP9A FAM43A ORC5 POMGNT1 ZNF333 ZNF688 USE1 EEF1AKMT2 MROH6 ZFAND2A BCAS4 ATP1B3 GFI1B GPA33 THAP5 WFS1 ATG101 METRNL ACVR1B DPYSL4 VPS41 RNF126 ODF2 PIGC TACC1 H2AZ2 PI3 SDHA MAN1A1 SLC39A10 GOLGA8A RPS20 BEND3 WRAP73 ZNF212 KRABD5
Column: 13059_2020_2114_MOESM3_ESM.csv--Ensembl_ID
Caption: DNA methylation data (Illumina 450k array) derived from whole blood of 4056 unrelated individuals (**3**)  Additional file 3: Table S3. Associations between GIs and trans CpGs that remained significant (P < 1.4 x 10-11) after taking LD/pleiotropy among neighboring genes into account

Genes (783): ATP8B2 GPT2 ZNF619 DTWD2 RPS6KA2 BMAL1 MEGF9 ANXA11 BLTP3B OCIAD1 TFAP4 NANS BACC1 GPA33 GTF2F2 PAX8 ZNF708 PPP2R1B ACCS PLEKHA7 THBS3 GEN1 ATL1 RERE SLC15A4 MBP PLPP7 SCFD1 MRPS34 HEMK2 NAA40 ELF2 SCCPDH TMEM254 CYRIA ACVRL1 AFAP1 TRMT2A GLB1 IQSEC3 PLA2G4B ZBTB38 ACY3 PSMA4 WDR83OS ZNF607 ECI2 SLX9 DTX2 NEDD4 RFWD3 ZNF212 FMO5 ELAC2 ZNF333 ICOSLG CAPN15 CTNS RNF166 LRRFIP2 MCM3AP KLF5 ZNF276 ZNF10 NCAPG2 PLA2G4C KDM5B TADA2B CCZ1B GFM1 LLGL2 ZFP82 CWC15 GPR146 CCDC102A CHMP3 RMDN1 HSBP1 KLRD1 VPS41 DHCR24 GNA12 EMC2 PET100 ZNF793 OSBPL5 LRMDA SLC12A7 PKD1 MTIF3 SLC26A1 UBA6 DRC4 TSNARE1 GOLGA8A ZNF558 VPS36 TONSL METAP1 ZNF875 MAP10 KCNA3 PCBP3 RPS19 TPI1 ANKLE2 COMMD10 METTL16 USP36 KBTBD3 CLBA1 TTC39A MSH6 ZNF100 DHRS4L2 DUSP28 CELSR1 RPS12 NSA2 SUSD3 FLVCR2 EEF2 AQP10 GOLGA1 ZXDC ZNF783 MED16 ATP8B4 TAL1 PI3 RPSA ZNF519 GNAS OMA1 ZNF443 ADSS1 GSK3B PIGG RNF187 AP3D1 NFKBIE IGSF8 MARS2 ZNF205 NCAPD3 UBE2R2 KIAA1671 ZNF436 PEPD MICALL2 NAP1L1 RNF138 SYK DNASE1L2 DBNDD1 TICAM1 LSP1 TACC1 TMEM167A ZNF548 CXCL8 UNC93B1 ZNF611 EFCAB7 ZNF669 GNAT2 H2AZ2 CCDC13 HELB SMIM11 RPS2 GNGT2 MCEE DEAF1 POLRMT VDAC2 ZNF283 TIPRL USP45 FURIN MAP3K8 RNASE6 BMP6 SECTM1 ETFBKMT PRMT7 PDE6G GYG1 CCT8 ZNF347 TMEM63C DNAJB13 PLA2G6 CD37 TMEM18 VGLL4 MIER2 ASNS ZNF362 GFI1B COA1 LILRB2 GSTT1 SMIM12 GID4 TDG F12 SEC14L1 DRAM2 RAB3IL1 KBTBD2 CDCA7 GLRX PHOSPHO1 C8orf33 TTC34 METTL14 PSMD5 EIPR1 ZNF425 PRKAB2 ARSB DCBLD1 CTDP1 STK11 ZNF248 CLN8 RAD52 PTGS1 SDHA WFS1 PRKCZ CCNF FAM174B POMGNT1 KYNU ZNF467 MAL DCUN1D2 TARS3 MC1R ZNF506 SOX8 HSD17B11 RGS3 METTL2B CCDC30 ESS2 TOMM7 KCNJ15 TPRG1L SGMS1 SPRED2 GADD45B RGS12 INTS4 HNRNPF MAN1A1 AFF3 TUBB2A AGRN MYL5 NBPF3 FAM120B CTSL MKKS MARCHF8 TMPRSS9 NAA60 ZNF555 PLB1 ZNF550 CD8B DHFR2 HSPA6 ZNF273 TNFRSF10A PBX4 AXIN2 RASA4B CAND2 ZNF419 MTREX TYW1 ABR KLHDC4 MBD6 STK4 ASRGL1 ZSCAN32 FERMT3 NUP153 XKR6 PLCH2 ALOX15 FAAH KPNB1 BACH2 CHP1 ZNF239 CDCA7L NAGS NUDT9 PIGC FN3KRP SLC25A24 WDR5 EVI5 CCDC180 RRM2B INSIG1 ABHD12 LAMB2 CD55 ERICH1 NLRC5 MPP2 RUBCNL PDE6D DNMT3A KIF11 TIGD6 WSB1 CDC42BPB EPS8L1 ACVR1B SPEF2 CCDC32 APIP ATP7B HPS3 CDH4 SPATA7 PDHX ZNF180 ZNF69 ZNG1A ZNF544 SEC16A VAPB SLC27A4 TMEM175 ZNF431 LPCAT2 HOXC4 PLTP HMGCR LSM14A CLEC1A ELMO2 ZNF107 CDKN1B CSNK1G2 CEP170B KCNQ5 ZNF582 IFT54 IKZF1 DNAJC13 RPTOR ZNF175 TMCO4 MSANTD2 SP140 EEFSEC ZNF721 ACTR3B RIPK1 ATL3 PACS1 BCR ARHGEF7 DIPK1B TNNT1 ZNF432 PWP1 ZNF718 OXSM MRPL42 ZNF512B CMPK1 TMEM185B CEP85 RPIA ANAPC1 ZFP28 NAPG EMB SH3BGRL3 METRNL MZT2A TLR4 BRD1 STYXL1 PPP2R1A IDO1 PCNT FHIP1B TP53 TFRC ZUP1 ATP5MF ADCK2 IDH3B ATG101 CEP192 PXK RIMKLB UBE2F CA13 ZNF765 SPATC1L PCGF3 ZBTB32 CRKL ZNF557 RNF32 WASHC3 DAPK2 FOXK2 SIGIRR GTF2A2 CPM SFSWAP C6orf89 ARHGEF11 VPS11 CYB5D2 ZNF35 PSPC1 PARP4 AP2B1 MXRA8 ESYT2 SELENOW TRIB2 AACS SGCB ZBTB37 ANKRD10 ABCC5 AHCY ZNF546 ADGRE2 ZNF613 WDR1 CHCHD2 ADAP1 ZNF337 ZNF407 TSPAN33 WAPL PPIP5K2 MEFV ZFP90 RITA1 CYP4V2 EXOC2 SACK1H CHMP1A GTPBP4 INPP5A LDLRAP1 RSF1 BAIAP2 HDAC10 ATP1B3 DNAJC5 PDIA6 PPP1R26 SLC12A2 ZG16B ZNF197 NLRP1 ZBTB6 CHCHD4 TBC1D2B FES CDHR1 CFH DLL1 RBAK FBXO30 AGO2 MROH6 SFRP2 SHOC1 ZNF266 KLKB1 UBAP1 DMAC1 TDRD9 NAPRT SDC2 ABI1 RPP38 RNF220 LILRA4 MCC CACYBP IDUA INSIG2 ZNF480 LMTK1 FAM43A POLR2J3 NFATC1 PGM2 ARL16 POM121C CNN2 COPS7B WDR35 MMP17 SLC51A PWWP2B RAB37 TRIM16 GCNT1 MTRF1 OSBPL11 PBLD GART FCGR2A ZNF320 DENND3 PIAS2 ZFP1 SQLE ANKRD11 DDX6 SH3YL1 MASTL GPAT4 ADM2 LRRC41 DGCR6L KATNIP RPH3AL ZNF117 CALHM6 PTPRN2 DUSP8 GID8 ZNF540 FMNL3 MOK LARP4B M6PR NT5C3A ZNF77 CACNA1A SND1 FRG1 GSTM2 CRISPLD2 SLC39A10 PACSIN2 ZNF681 PARP1 SPN DDX11 HCN2 PPP2R2D KRABD5 NOB1 ZNF43 PEX11A ICA1L ZNF473 SPATA2L USE1 TNNI2 MFGE8 CST3 ZNF268 ZBTB35 RPS20 SUGT1 RABL2A TEFM ZNF701 HHEX FLYWCH1 ZMAT3 ZNF324B SYNGR1 PLEKHM1 PHACTR4 RABL2B KLF11 ZNF331 STX18 RNF126 GLI4 RPS10 GAS6 FZD3 ACOT7 RFLNB GCFC2 ZNF491 MRPL36 ALDH3B1 TTC39B CISD2 GTF3C4 ENO1 WNK1 ZNF688 TTC21B POMGNT2 WRAP73 ATP9A NREP TMEM51 CCDC15 EIF2AK4 KCNAB2 IL6R MAP3K7CL NRBF2 KBTBD11 ZNF624 ZNF879 PLCB2 CHORDC1 KCNE1 ZNF181 DEFA4 ZNF773 FNDC10 NCF4 ATAD3B CARD9 MRPS30 SLC71A2 MYO1F KLF2 SENP7 IKZF4 BRAT1 ARK2N CUL2 EEF1AKMT2 POLM PDPR ZNF717 GATD1 MUC20 TIMM22 GCNT2 NADK2 COL5A3 MRM2 KLHL20 ZKSCAN3 TRMT11 NEK3 ATP11A PIP5K1A NAPB ZNF189 KCNMB4 ZNF600 PLA2G4A EIF4A3 ORC5 GOLT1B MRPL40 BRD3 CBFA2T3 ABHD6 TMEM128 LRIG2 ABRAXAS1 PLAAT3 MLXIP DPYSL4 MRI1 IRF4 NCLN BID HOMEZ RRP1B OPRL1 SLC9A9 SAMD3 PDCD6 RBM45 MAPK13 SMAD1 PASK ZFAND2A TMPRSS6 BFSP1 STK32C HS2ST1 NEMP2 NFKB1 DIP2C ZNF626 ETFDH LONRF1 PRKRA VPS13C POLR2E FBRSL1 B4GALT1 OGFR CHLSN BEND3 MYOM2 RASGEF1B GAA PHKG1 BCL6 QTGAL PLK2 MAP3K10 GDE1 SLC41A3 MARCHF6 ARL14EP ATG4B DYNC2I1 CD8A HNMT PRAG1 SERPINF2 INPP5E CYB5A NOC3L MTG1 ODF2 CAPN5 ISOC2 VSIG2 SIRPB1 THAP5 NLRC4 AMDHD2 LRRFIP1 CA2 TAPT1 GRB10 ESPN SLC35B3 PICALM HDAC4 ZNF44 TBP SLC35B4 ZNF566 ARHGEF39 ZNF746 BCAS4 ZNF75A HIVEP3 TSPOAP1 SLC26A11 ACTR5 SERINC1 CTU2 ZNF202 NLRP3 NCOA7 ZNF586 ZNF565 RECQL FBXO41 TOR3A POLR1G SPART PSMF1 SNX4 CDKL1 KLRB1 REEP5 YARS1 ATP9B SUMF1 MAFF
Column: 13059_2020_2114_MOESM3_ESM.csv--HGNC_ID

Genes (16): PSMB9 HLA-A BTN2A1 HLA-DPB1 BTN3A1 TAP2 PSMB8 HLA-B HMGN4 HLA-F TAP1 HLA-E HLA-C BTN2A2 BTN3A2 BTN3A3
Column: 13059_2020_2114_MOESM15_ESM.csv--Target_Ensembl_ID; 13059_2020_2114_MOESM15_ESM.csv--Target_HGNC_ID
Caption: one or more neighboring MHC genes (Fig. 4b/Additional file 14: Table S14, Additional file **15**)  Additional file 15: Table S15. Significant associations between the GI corresponding to NLRC5 and the expression of genes near its target CpGs (<250Kb)

Genes (762): PLPP7 ZNF333 CLEC1A KCNJ15 CAPN15 SEC16A TOMM7 CHCHD4 INPP5E TMEM63C CHCHD2 ZNF586 DRC4 ORC5 DIP2C MYO1F ARL14EP RPS6KA2 CYB5D2 VPS36 PBLD ANXA11 TTC39B SLC51A DYNC2I1 ADAP1 KCNAB2 MAN1A1 SPATC1L IKZF1 ASRGL1 GADD45B PCBP3 CELSR1 GFI1B CCDC13 NAPB WDR83OS SELENOW SLC39A10 NBPF3 ANKRD10 SMIM12 ZG16B MIER2 SLC12A7 POLR2E GEN1 NFATC1 MMP17 ZNF669 TAL1 KBTBD2 TMEM185B ZNF347 VDAC2 ZNF407 ZNF717 NCOA7 PSMF1 MAFF DCUN1D2 STYXL1 QTGAL ZNF558 NEDD4 ZNF266 KLF2 MED16 KIF11 CCDC32 CCN3 ATP1B3 MYOM2 TPRG1L F12 ZNF681 CAND2 ARK2N RAB37 ADGRE2 AACS TLR4 RPH3AL POLRMT GID8 SH3BGRL3 RRP1B SPRED2 ZNF436 SMIM11 TNNI2 MYL5 ZBTB37 GRB10 ZNF793 SPATA2L ZNF362 NT5C3A ZFP90 ZNF600 RNF187 POLM TPI1 KLKB1 GNAT2 SFRP2 BRAT1 PLA2G4C NFKB1 GTF2A2 FAM43A NAPG PEX11A EMB RPIA DPYSL4 RIPK1 ZNF337 PPP2R1A AGRN AFAP1 BACC1 DMAC1 PIP5K1A PWWP2B TSNARE1 EPS8L1 MAL UBA6 BLTP3B EIPR1 MOK HS2ST1 DEAF1 MARS2 ZNF189 DLL1 WSB1 KCNQ5 DEFA4 RGS3 CXCL8 NCLN PLEKHA7 ZNF613 STK4 ZNF746 LMTK1 OSBPL5 KLRD1 PRKCZ SLC15A4 ZSCAN32 BACH2 IRF4 PPP2R2D TRIB2 PLAAT3 MRPS30 DUSP8 PET100 DDX6 HNMT RPSA CEP170B CDCA7 BMAL1 LSP1 NOC3L ZNF519 CROCC2 CHLSN TFAP4 AHCY CCT8 SDC2 ZNF718 COA1 MRI1 LRRFIP1 TMPRSS9 SFSWAP ZBTB6 ABCC5 ACTR5 CDKN1B ZNF180 LAMB2 ICOSLG DTX2 ZNF100 CA2 GCFC2 ETFBKMT TMEM51 ELMO2 RABL2A TNNT1 MTG1 FAM174B IDO1 CPM FZD3 SP140 KRABD5 LRRFIP2 MTIF3 METTL16 RPS19 GOLGA1 PXK ZNF624 PBX4 ZNF765 GSK3B ADSS1 ARL16 SLC35B4 ICA1L DNMT3A TACC1 SPEF2 ZNF550 COPS7B ATP8B2 ATP7B GOLT1B SND1 CTDP1 ISOC2 SLC9A9 RBM45 SGCB MBD6 CRISPLD2 ZBTB38 SLC25A24 CD8B CD37 GOLGA8A PHKG1 PSPC1 DHCR24 ALDH3B1 PPP1R26 PPP2R1B COMMD10 DCBLD1 ZNF783 RNASE6 STX18 HIVEP3 CALHM6 ABHD6 USE1 CHMP1A ZNF425 SIRPB1 SH3YL1 SYNGR1 PICALM WFS1 KATNIP SLC35B3 ATP9A TMPRSS6 RPS10 DNASE1L2 CTSL ELAC2 UBE2F ZXDC ATL1 ENO1 ATL3 TADA2B CYRIA UBE2R2 PRKAB2 ANKLE2 TAPT1 REEP5 TMCO4 SENP7 CCDC102A MRPL36 GNAS ZNF701 RUBCNL GATD1 ZNF443 CYB5A CLN8 PRKRA RECQL CEP85 DNAJB13 CRKL SYK SPN MICALL2 EEF1AKMT2 THBS3 MAP10 ATP5MF PARP1 CAPN5 RNF126 SERPINF2 OPRL1 EIF4A3 FN3KRP BEND3 BCR SLC26A1 PDCD6 GCNT2 MRM2 ZNF626 WDR5 ADCK2 FLVCR2 SDHA GLI4 LRMDA ECI2 ABR DIPK1B PLA2G4A ZNF432 METAP1 EMC2 ZNF175 CYP4V2 WRAP73 SERINC1 PDE6G CHORDC1 TIGD6 KIAA1671 GNA12 PACS1 NLRP3 TIMM22 YARS1 ZNF268 SACK1H EEF2 USP36 CCDC15 SLC71A2 SLC26A11 TDRD9 HPS3 SUGT1 ELF2 DBNDD1 RFWD3 XKR6 KLF5 RNF220 NUP153 MCC PWP1 ZNF107 ZNF548 TDG RIMKLB AP2B1 KPNB1 ZNF480 DAPK2 BMP6 RPS12 PARP4 ZNF546 NAA60 ZFP28 SMAD1 RASGEF1B TRMT11 ARHGEF7 GLRX DNAJC13 ZFP82 SOX8 CBFA2T3 ZNF43 SAMD3 ACCS TFRC DDX11 FAM120B TONSL OMA1 ZNF320 NCF4 OXSM HOXC4 MSANTD2 MPP2 PHACTR4 ZBTB32 HSBP1 RNF32 BCL6 GLB1 SQLE GNGT2 STK32C CISD2 GPT2 TMEM18 ZNF431 CSNK1G2 GFM1 ZNF331 ACY3 INSIG1 TSPOAP1 HMGCR KDM5B ANAPC1 GID4 METTL14 HDAC4 EXOC2 MAP3K10 MEFV ZNF544 ZNF582 DUSP28 ZNF273 NREP COL5A3 AXIN2 MRPL40 SLC41A3 PAX8 MZT2A PIGC ATAD3B ZNF197 KLF11 BFSP1 TTC39A CUL2 B4GAT1 CFH PPIP5K2 FLYWCH1 SLC27A4 OGFR MTRF1 CCZ1B KBTBD11 ZNG1A PSMA4 PLCH2 ZBTB35 MAP3K7CL CDH4 EVI5 ABI1 VSIG2 WAPL CACNA1A BCAS4 CCDC180 TICAM1 GYG1 MRPS34 CDC42BPB ZNF619 ZNF35 HELB MLXIP SPATA7 HSD17B11 TRMT2A PTPRN2 EEFSEC AP3D1 ARHGEF11 RPP38 SHOC1 VPS11 TSPAN33 CHP1 ACVRL1 PLA2G4B CDKL1 SNX4 MTREX LRRC41 TBC1D2B FBRSL1 ZNF708 CST3 VPS13C IFT54 HNRNPF GPA33 GPR146 ZNF773 PIGG ABRAXAS1 BAIAP2 FBXO41 ZNF324B CA13 MXRA8 CLBA1 WASHC3 METTL2B SLC12A2 CCDC30 INTS4 TMEM175 ALOX15 ZNF512B GTPBP4 MAPK13 RPS20 TTC21B ZNF276 TP53 RRM2B ZNF721 POMGNT1 H2AZ2 PLCB2 THAP5 TUBB2A GAA INSIG2 MEGF9 CTU2 ZNF283 NOB1 USP45 ODF2 VGLL4 M6PR NAGS INPP5A UNC93B1 PACSIN2 HEMK2 MBP IKZF4 NUDT9 MC1R GAS6 FBXO30 RNF166 MCM3AP LARP4B SCCPDH NCAPD3 ZNF566 CD55 DHFR2 RITA1 NAA40 ACVR1B VAPB NLRP1 CHMP3 APIP SECTM1 FMO5 ZNF205 GSTM2 TTC34 TMEM128 MASTL ZNF467 NEK3 ESS2 NEMP2 PGM2 TBP ZNF557 TARS3 SUSD3 FAAH FHIP1B FNDC10 WNK1 PEPD LLGL2 NCAPG2 POLR1G ZNF555 ZNF69 PDHX ZNF10 ZFAND2A RERE FOXK2 ACTR3B ATG4B GART SEC14L1 LSM14A LILRB2 PTGS1 ZNF607 B4GALT1 ERICH1 MRPL42 CDCA7L ASNS FURIN ARSB ACOT7 ZNF611 KLHDC4 CNN2 ZNF212 NADK2 ARHGEF39 EIF2AK4 SGMS1 MAP3K8 MROH6 TNFRSF10A CWC15 CDHR1 GTF3C4 MFGE8 C6orf89 KCNE1 NRBF2 STK11 PKD1 SPART BRD1 CEP192 PI3 AMDHD2 AFF3 RGS12 GPAT4 ZNF77 PIAS2 RNF138 ABHD12 MKKS DRAM2 ATP11A FRG1 ZNF688 LRIG2 IQSEC3 ATP8B4 UBAP1 WDR1 IGSF8 TIPRL ZNF75A RFLNB GTF2F2 FCGR2A MARCHF6 LPCAT2 PASK RSF1 FES DENND3 EFCAB7 OSBPL11 SIGIRR KCNMB4 ESPN ZNF875 ZNF419 PDIA6 PLEKHM1 CARD9 FERMT3 IDUA PCNT ZNF506 TMEM167A NAP1L1 RPTOR C8orf33 ZMAT3 WDR35 TRIM16 BRD3 PCGF3 KLHL20 CTNS SCFD1 ANKRD11 HHEX ZNF202 MCEE TOR3A ZUP1 HCN2 SLX9 LILRA4 MUC20 IL6R ZNF239 ADM2 HDAC10 CMPK1 NSA2 BID ESYT2 ZNF44 ZFP1 RASA4B TEFM ZKSCAN3 KBTBD3 SUMF1 PSMD5 MARCHF8 ZNF473 DTWD2 PLB1 RABL2B ETFDH ATP9B NLRC5 GDE1 PLK2 PLA2G6 AQP10 RMDN1 PRMT7 DHRS4L2 VPS41 PHOSPHO1 IDH3B NFKBIE ZNF248 CCNF GCNT1 LDLRAP1 NAPRT ZNF879 PDE6D DGCR6L RPS2 MSH6 METRNL PDPR DNAJC5 ZNF540 RAB3IL1 POMGNT2 RBAK NANS ATG101
Column: 13059_2020_2114_MOESM6_ESM.csv--Ensembl_ID; 13059_2020_2114_MOESM5_ESM.csv--Ensembl_ID
Caption: were co-localized (< 1 kb) with at least one other target CpG (Additional file **6**)  Additional file 6: Table S5. The 818 identified genes, their classification (TF/EpiFactor/Other), and for each gene the number of positive/negative associations, the number of regions affected (consisting of consecutive probes within <1Kb) and the number of regions of various sizes affected

Genes (766): LRMDA ZNF512B SUGT1 ARHGEF7 MXRA8 PIGG ZNF212 TNNT1 ZNF69 ZNF669 SELENOW ZNF205 HNMT CDHR1 MRPL40 RNF138 MBD6 ZNF175 NUDT9 DDX6 DAPK2 GPT2 PPP2R2D NOC3L EIF2AK4 SECTM1 M6PR EPS8L1 KCNJ15 SLC51A CCZ1B CRISPLD2 MSH6 SP140 RPS10 SLC26A11 TSPOAP1 ZNF773 ATAD3B AGO2 ALDH3B1 RPS12 DEAF1 ZNF600 SLC15A4 CCDC32 GSTM2 LSM14A MSANTD2 BRD1 POM121C ZNF362 INSIG2 POLRMT ASNS ANKRD10 ZNF333 CRKL ZFP90 TONSL LDLRAP1 SQLE ACOT7 NUP153 ZNF717 WAPL ADCK2 PDCD6 SMIM11 ICOSLG CYRIA ZNF419 FBXO30 RRM2B BCR XKR6 TICAM1 METAP1 MARS2 MAP3K7CL FBXO41 MMP17 ACTR3B CHORDC1 GOLGA1 HOMEZ TTC21B ANKRD11 SEC16A EEFSEC AXIN2 LAMB2 APIP TFAP4 SACK1H ATP1B3 MEGF9 INSIG1 AHCY SLC39A10 CCT8 MOK METTL2B ATP8B4 SLC25A24 ODF2 BACC1 CYB5D2 ORC5 THAP5 VDAC2 TIGD6 OMA1 PDIA6 NFKBIE NANS FBRSL1 PPP2R1B TRIM16 KCNE1 ZNF425 ZNF473 TMPRSS9 EXOC2 SLC26A1 ZNF879 ATP8B2 NCAPG2 SLC27A4 TBP ACVR1B ZNF626 TMEM51 PLA2G6 OGFR C6orf89 PPP1R26 CUL2 TMCO4 ZNF548 DCBLD1 RAB37 EMC2 DHCR24 ZNF611 MPP2 DNAJC13 BMP6 EEF2 MYOM2 LARP4B GCFC2 KBTBD2 CDKL1 CNN2 SGCB CA2 ZFP28 DNMT3A VGLL4 PBX4 SFSWAP PGM2 ARHGEF11 ACCS IRF4 TOMM7 LRRFIP1 ZNF43 PDE6D ARK2N PIP5K1A BRAT1 SH3YL1 VSIG2 IDH3B MAPK13 SYNGR1 EEF1AKMT2 PEX11A PIAS2 ABCC5 GPA33 ZMAT3 PPIP5K2 ZKSCAN3 NAA40 CHCHD2 CALHM6 MTREX ASRGL1 DEFA4 TSPAN33 COMMD10 NFATC1 AQP10 CTU2 KLF5 PLA2G4A RPSA ZNF550 CDKN1B PLPP7 HHEX TPI1 CD37 GTPBP4 UBE2R2 ZNF558 ZNF546 ZNF197 ZNF35 UBAP1 WNK1 ZNF266 PHACTR4 TTC39A RNF220 KBTBD3 MAP10 KIF11 PLK2 LILRB2 PSMD5 WRAP73 NCLN PICALM DPYSL4 PARP1 GADD45B FZD3 NCF4 TMEM185B GATD1 CHCHD4 LMTK1 SYK AMDHD2 PLEKHM1 MRPS34 SLC9A9 TEFM MRPS30 POMGNT1 ZNF202 AACS ZFP82 ZNF721 IFT54 TIPRL CFH EFCAB7 BAIAP2 IDUA ZNF582 ZNF467 SERINC1 MARCHF6 ZBTB38 ZNF688 TP53 DNAJB13 TDG FN3KRP DUSP8 TMEM167A USE1 KIAA1671 PLAAT3 TIMM22 CCDC180 EIF4A3 ZNF320 KLHL20 CLN8 MED16 NLRP3 PWP1 POLM ZNF624 MROH6 NLRP1 ZNF586 DLL1 PSMA4 RPIA EVI5 ESPN WASHC3 PCGF3 SIRPB1 MRM2 HNRNPF PSMF1 TAL1 GDE1 GPAT4 HELB PHOSPHO1 PTPRN2 CD55 CTNS ZNF431 ATP9B SLC35B3 CLEC1A BCL6 GRB10 SPATA7 ELAC2 MYL5 GPR146 ADM2 ADAP1 ANXA11 NT5C3A SLX9 PARP4 RNF32 ZNF443 PLA2G4C HS2ST1 KLKB1 BFSP1 NAPB IGSF8 BLTP3B STX18 CYP4V2 NAP1L1 VAPB MAL COPS7B PLCH2 TRMT2A CYB5A ZNF793 ZNF432 PI3 SLC71A2 ZFP1 KLRD1 ABR ZNF180 REEP5 CLBA1 SLC12A7 ABHD6 ARHGEF39 ATP11A FAM120B LPCAT2 SPN ELMO2 DRC4 NAGS VPS36 KCNAB2 LRIG2 SPEF2 PACSIN2 ABI1 SMIM12 DBNDD1 ANAPC1 DHFR2 CTSL DTWD2 HSBP1 TTC34 ATG4B RITA1 MIER2 KLF2 FAM174B TSNARE1 GSK3B ZBTB37 STYXL1 RPP38 CDH4 NEK3 RPS6KA2 MAN1A1 SNX4 CD8B ARSB SENP7 MCEE SPART QTGAL CCDC30 PRKAB2 GFI1B PACS1 ABRAXAS1 ZNF718 PDHX ETFBKMT UBA6 ZNF117 PWWP2B HSD17B11 UNC93B1 NFKB1 TPRG1L ELF2 OSBPL5 KRABD5 USP45 SGMS1 ACTR5 FMO5 GART CACNA1A CHP1 DNASE1L2 DGCR6L ZNF783 TRMT11 OXSM TMEM63C SOX8 ATL1 CHMP1A ZNF519 ZNF765 FNDC10 CARD9 FLYWCH1 WFS1 TOR3A GFM1 GLB1 LSP1 B4GALT1 FURIN RECQL CAND2 RABL2A TAPT1 SLC35B4 CCNF RIPK1 TBC1D2B MTRF1 SDHA CAPN15 SUMF1 ARL14EP SIGIRR WDR83OS ZNF75A TDRD9 ZNF701 HDAC4 INTS4 TLR4 BEND3 DENND3 BCAS4 COL5A3 SCCPDH GTF2A2 ISOC2 CSNK1G2 RBAK PRKCZ MRPL36 GTF2F2 MASTL DHRS4L2 GAA GOLT1B PLEKHA7 MAFF HCN2 NADK2 FES WDR35 GSTT1 SDC2 UBE2F SPATA2L INPP5E ZNF607 NREP NSA2 CCDC13 METTL14 HOXC4 FLVCR2 GCNT2 KATNIP SFRP2 RFWD3 GEN1 KCNMB4 ZNF436 POLR1G ZG16B NCAPD3 ZNG1A ZNF746 C8orf33 IQSEC3 CELSR1 MTG1 CHMP3 AGRN ZNF44 PRKRA FOXK2 SPRED2 SMAD1 MICALL2 ENO1 PCBP3 MC1R CXCL8 OPRL1 ATP9A ZNF248 ATP5MF RUBCNL ZNF100 DTX2 KCNQ5 ZNF480 FERMT3 PLB1 SH3BGRL3 PTGS1 DRAM2 TACC1 SND1 ALOX15 PLCB2 FRG1 ESS2 CTDP1 H2AZ2 MBP MYO1F KLHDC4 IKZF1 ACVRL1 MLXIP INPP5A RNASE6 CDCA7L PDPR POMGNT2 PKD1 PPP2R1A GTF3C4 ABHD12 STK32C SEC14L1 ZNF268 KBTBD11 TARS3 SCFD1 RPS20 HPS3 PEPD GLI4 CST3 ZNF107 DDX11 CDCA7 STK4 SPATC1L GNAT2 MCC NAA60 ZBTB32 ZNF557 CAPN5 SLC41A3 ATG101 VPS13C ERICH1 RIMKLB PRMT7 VPS41 ZNF613 PSPC1 ZNF544 TMEM18 BMAL1 HMGCR GCNT1 WDR5 ZNF273 BRD3 RNF126 ANKLE2 PCNT RNF166 PDE6G ADSS1 TADA2B MTIF3 STK11 YARS1 RBM45 ZNF10 ZNF708 CHLSN DCUN1D2 WSB1 ZSCAN32 BACH2 CDC42BPB GNAS KLF11 NLRC5 PXK TNFRSF10A EMB FHIP1B RNF187 RPS2 TMEM175 ZUP1 ZBTB35 TTC39B KCNA3 RABL2B LLGL2 LRRFIP2 RGS3 IKZF4 CA13 ZNF337 ECI2 DYNC2I1 RMDN1 ZFAND2A CWC15 SLC12A2 MAP3K10 POLR2E GID4 GYG1 SHOC1 PASK ZNF347 PHKG1 CPM DIPK1B ZNF540 ZNF555 PET100 MZT2A ZNF331 GOLGA8A NAPRT COA1 TRIB2 RAB3IL1 WDR1 HIVEP3 ATP7B DIP2C FCGR2A ZNF619 BID METRNL RPTOR ACY3 ETFDH TNNI2 RFLNB PBLD CMPK1 GNA12 AFF3 ZNF276 ESYT2 KDM5B PLA2G4B ZNF283 SAMD3 SUSD3 ZBTB6 ADGRE2 GAS6 PAX8 ZNF77 RSF1 AP3D1 ARL16 MAP3K8 TMPRSS6 LRRC41 LILRA4 FAAH RPH3AL ZNF875 MFGE8 OSBPL11 MKKS RRP1B NAPG F12 ZNF407 ZNF324B AFAP1 GLRX RASGEF1B GNGT2 MUC20 TUBB2A DNAJC5 ZNF566 ZNF681 GID8 MARCHF8 MEFV ZNF239 CBFA2T3 ZNF189 USP36 DUSP28 DMAC1 IL6R NOB1 NRBF2 SERPINF2 RERE AP2B1 NEMP2 CEP192 RGS12 HEMK2 METTL16 ZXDC CCDC102A RPS19 TFRC MRPL42 THBS3 MCM3AP POLR2J3 ZNF506 ICA1L FAM43A NBPF3 PIGC NCOA7 IDO1 KPNB1 CEP85 CEP170B TMEM128 CCDC15 NEDD4 VPS11 EIPR1 MRI1 ATL3 HDAC10 RASA4B CISD2
Column: 13059_2020_2114_MOESM6_ESM.csv--HGNC_ID; 13059_2020_2114_MOESM5_ESM.csv--HGNC_ID

Paper: PMC7453518 (part 1 of 3)
